Paper: PMC12118864 (part 7 of 10)
Source: Rummagene, which extracts columns of genes from supplementary tables. Genes are given as human symbols even where the study used another organism, and not in the table's order.

Column: pone.0314125.s001.xlsx-T_vulgaris-Acoradiene
Genes (99): NR3C1, RORC, TRPV1, HSD11B1, HSD17B3, CTSD, ESR1, PTGER2, PTPN6, ALOX5, ACHE, NR1I3, PPARG, PPARA, CYP19A1, NOS2, ADORA1, MGLL, FABP1, SQLE, PTPN2, HMGCR, PTGS1, NR1I2, PGR, CES2, RARG, POLB, LSS, PPARD, SPHK1, PREP, CD81, BCHE, SERPINA6, SREBF2, TNF, PLA2G4A, UGT2B7, NR1H3, PTPN1, RORA, G6PD, FAAH, HSD11B2, PTPN11, CYP2C19, PRKCH, SRD5A1, PLA2G1B, CCR5, FABP4, CNR1, CDC25B, CNR2, CES1, SRD5A2, NPC1L1, MAPK3, CDC25A, RARB, TOP1, TERT, SLC6A2, CHRM2, RBP4, FABP3, HTR2A, CYP17A1, ATP12A, NR3C2, TOP2A, RXRG, ACP1, SHBG, FABP5, RARA, PTGER1, SCD, TRPA1, ESR2, PTGES, SIGMAR1, SLC6A4, FFAR1, ADORA3, PTPRF, CXCR3, NR1H2, AR, RXRA, DHCR7, SPHK2, AKR1B10, PDE4D, CYP51A1, SLC6A3, MAOB, ADORA2A

Column: pone.0314125.s001.xlsx-T_vulgaris-Bornyl_Acetate; pone.0314125.s001.xlsx-Z_officinale-Bornyl_Acetate; pone.0314125.s001.xlsx-Z_officinale-Bornly_Acetate
Genes (97): GABRA2, CTSS, ALDH3A1, CHRNA3, P2RX7, MET, PIK3CD, NUDT1, SHH, F2, CYP11B2, IDH1, HTR1A, LRRK2, ADRA1A, PTPN1, ALDH1A1, HRH4, TLR8, CTSC, TBXAS1, MPO, CES1, GRM5, CA1, ADORA1, GRM4, ADORA2A, CCR5, EPHX1, HRH3, CTSV, TRPM8, CTRC, HTT, ACHE, HSD17B3, IDO1, TAAR1, CA2, DRD4, NOS3, XPO1, CYP19A1, PTGS1, TRPA1, GABRB3, VDR, ADRA2B, TYMS, KCNN2, ADRA2A, PRKCA, ADRA2C, LIPE, UGT2B7, ADH1A, NOS1, CYP11B1, SLC6A2, MAPK14, CDC25A, QPCT, MAOB, PRKDC, CHRNA4, CYP2A6, ADRA1B, HSD11B1, CTRB1, PRSS1, ADRA1D, ELANE, MCHR1, KCNK2, KCNN3, KCNN1, POLA1, STAT3, TNKS2, HMOX1, EGFR, PLA2G6, TGFBR1, PGGT1B, CEL, KCNH2, HMGCR, CTSK, PDE10A, CDK9, FLT3, NR1I2, LCK, GSK3B, ALDH2, PABPC1

Column: pone.0314125.s001.xlsx-T_vulgaris-Cineole
Genes (99): ERBB2, CDK5R1, IGF1R, AKR1C1, CYP1A2, CA13, HTR1E, PRKCB, HSP90AA1, TYR, ADRA1B, ADRA1A, ALK, CDK9, CNR2, CDK1, CA12, GRM4, CA6, GRM5, ESR2, CA1, NQO2, ALB, CHRM5, PRKCG, KMT5A, GSK3B, SRD5A2, MCL1, AXL, CCNE2, CHRNA3, ADORA2B, CCND1, ADRA1D, CA7, KCNMA1, FUT7, ESR1, HTR1A, DAO, ALPL, PDPK1, POLB, GPR84, TLR4, CA3, SQLE, ALOX15, MB, RARB, CA4, DPP4, CA5B, SERPINE1, RARG, PLAU, HTR2B, ADORA2A, SERPINH1, DYRK1A, PRKCZ, RPS6KA3, F2, NCEH1, CES1, NISCH, CHRM1, LDHA, ADORA3, AOC3, CDK5, BCL2L1, PRKCE, LDHB, CA14, EPAS1, CA9, EGLN1, TLR9, CDK2, AKR1C2, GSK3A, PLA2G4B, CA5A, OPRM1, MTNR1B, TERT, CCNB3, OPRK1, ADORA1, HSD11B1, PTK2, CA2, METAP2, NEK2, CES2, MPI

Column: pone.0314125.s001.xlsx-T_vulgaris-Borneol; pone.0314125.s001.xlsx-Z_officinale-Borneol
Genes (100): MTNR1A, SLC6A3, PRMT3, PGR, FABP2, IDO1, DPP4, OPRD1, G6PD, BRD2, HSD17B2, NR3C2, AKR1B10, BRS3, SERPINA6, LIPA, PPARD, FABP3, SPHK1, ESR2, TRPV1, MTNR1B, FABP4, POLB, UGT2B7, ALOX5, PTAFR, BRD3, CHRM4, NR1I3, NR1H3, STK3, MMP13, BCHE, TBXAS1, SHH, HTR2C, DHODH, NR4A1, CHRM1, TYMS, NR3C1, KCNA5, NPC1L1, LRRK2, ADRA2C, AR, EIF2AK1, SIGMAR1, HSD17B3, SHBG, UTS2R, TRPM8, NR1H4, PTGFR, TNKS2, VDR, CYP11B1, SCN5A, MAPK8, FABP5, DRD2, PTGER2, GABBR1, NQO2, CYP11B2, IMPDH2, CDC25B, JAK2, OPRM1, LTA4H, SCN9A, POLA1, STK26, PPARA, JAK1, CHRM3, CA4, ACP3, SLC18A3, ICMT, ESR1, SLC22A6, HMOX1, ADRA1A, HSD11B1, PABPC1, GABRA2, PTGS2, FFAR1, OPRK1, CA1, CYP19A1, CDC25A, P2RX7, TRPV3, BRD4, GPBAR1, CYP51A1, CA2

Column: pone.0314125.s001.xlsx-T_vulgaris-Geraniol
Genes (100): PTGS2, TGFBR1, CCR5, CYP11B2, MAP3K5, SLC18A3, IDO1, TRPV1, PYGL, SCN9A, EPHA4, RASGRP1, NR3C2, FDFT1, MAPK3, IL6ST, EPHX2, GSK3B, ADA, SQLE, ADORA3, CHRM3, PRKCH, SRD5A2, CHRM5, UGT2B7, PSEN2, BACE1, GABRB3, HMOX1, CA1, CA2, AKR1C3, EGFR, CYP11B1, PRKCD, CDK5R1, SERPINA6, TBXAS1, MAPK14, EDNRA, PRKCG, PRMT3, SIGMAR1, HSD11B2, PGR, CA5A, CDK8, PRKCQ, DRD2, SCN5A, OPRM1, PIM3, MAP3K14, JAK3, JAK2, PRKCE, KCNH2, MTNR1A, CDK1, HSD11B1, CCNB3, CHRM4, KCNMA1, CHRM1, NR3C1, PRKCB, HSD17B3, CA4, NPY5R, JAK1, TYK2, MAP2K1, SLC6A3, F2RL3, APP, THRB, CYP51A1, CNR1, TRPV3, PIM1, PARP1, POLA1, AOC3, CHRNA3, CA6, KCNA3, CYP17A1, FAAH, CHEK1, EPHX1, MPO, AR, PRKCA, HSD17B2, SRD5A1, HMGCR, PER2, PTGS1, CYP2C9

Column: pone.0314125.s001.xlsx-T_vulgaris-Bornly_Acetate
Genes (96): TGFBR1, CTSK, MET, FLT3, CES1, CYP2A6, LRRK2, EGFR, KCNN1, GABRB3, LCK, ACHE, PRKCA, QPCT, IDH1, CHRNA3, NOS3, NUDT1, ADRA1A, PLA2G6, TNKS2, CDK9, PRKDC, HMOX1, CCR5, POLA1, ADORA2A, CTSS, NOS1, CEL, DRD4, CTSC, CYP11B2, KCNK2, ELANE, CYP19A1, TYMS, CTRB1, PDE10A, XPO1, CHRNA4, IDO1, UGT2B7, NR1I2, ADRA1D, KCNN3, ALDH1A1, LIPE, KCNN2, ADRA2C, PABPC1, GRM5, GSK3B, TAAR1, ADORA1, HTT, CA2, ALDH3A1, PTPN1, CDC25A, CTRC, HMGCR, PRSS1, MAPK14, VDR, MPO, EPHX1, MAOB, HTR1A, CTSV, STAT3, TRPA1, ADRA1B, P2RX7, HSD17B3, CA1, HSD11B1, F2, SLC6A2, KCNH2, TRPM8, CYP11B1, HRH3, HRH4, TLR8, ADRA2B, SHH, ALDH2, GRM4, MCHR1, TBXAS1, ADH1A, GABRA2, PGGT1B, PTGS1, ADRA2A

Column: pone.0314125.s001.xlsx-T_vulgaris--Thujene; pone.0314125.s001.xlsx-T_vulgaris-3-Carene; pone.0314125.s001.xlsx-Z_officinale-γ-2-Carene
Genes (98): CDC25B, MAPK1, TRPV1, PGR, TRPA1, CNR2, LSS, G6PD, PTPRF, CCR5, RORB, MAPK14, PDE4D, CES1, RXRA, NOS2, CHRM2, POLB, NR1I2, SPHK1, RARA, SLC5A7, PTPN1, PTGS1, NR1I3, PLA2G4A, TOP1, BACE1, PPARA, FABP5, RXRG, SQLE, BCHE, SLC6A2, NR1H2, PPARD, NPC1L1, SPHK2, SREBF2, ALOX5, TERT, PRKCH, ACHE, SRD5A2, CYP2C19, SLC6A3, FFAR1, SIGMAR1, ESR1, RXRB, PTPN2, CES2, RARB, CD81, PTPN11, CDC25A, CTSD, PTGES, RARG, HSD11B1, CNR1, ESR2, ADRA2B, CYP51A1, PREP, ADORA1, AR, FABP4, PPARG, ADORA2A, HSD17B3, UGT2B7, FABP1, CYP17A1, SLC6A4, RBP4, SRD5A1, NR3C1, ACP1, NR1H3, PLA2G1B, MAPK3, HMGCR, ADORA3, NR3C2, RORC, PTPN6, SERPINA6, SCD, FAAH, SHBG, FNTA, HTR2B, RORA, AKR1B10, CYP19A1, HSD11B2, FABP3

Column: pone.0314125.s001.xlsx-T_vulgaris--Bisabolol
Genes (100): ESR1, MDM2, SHBG, EIF2AK1, FABP4, CA2, CYP17A1, TRPM8, SLC6A2, PTPN1, GABBR2, NR1I3, SLC6A4, TNK2, KCNA3, LIPE, BCHE, PDE10A, ACP1, GRM5, CNR1, LIPA, PGR, PTPRF, PLA2G1B, CA1, G6PD, UGT2B7, ABHD6, FNTA, PRCP, PDE4D, SLC10A2, NR1H3, PGGT1B, CYP2C9, BRD3, ADORA1, OXTR, NPC1L1, CHRM2, PSEN2, CHRM3, SREBF2, SQLE, PER2, AKR1B10, NPY5R, CCR1, AR, SERPINA6, PTGS2, FABP1, PPARD, HMGCR, NR3C1, EZH2, CA9, ACHE, NR3C2, FABP3, BRD2, AVPR1A, NPY2R, GCGR, PTAFR, CYP51A1, PDE2A, ADORA2A, C5AR1, PTPN6, ESR2, CCR9, FABP5, AKR1C3, SCD, KCNA5, CYP19A1, RORC, MAPK8, HSD11B1, PABPC1, CYP3A4, RORA, CYP2C19, PTPN11, GRM2, ATP12A, EPHX2, BRD4, POLB, PTGS1, HIF1A, PTPN2, ICMT, TTL, PPARG, CD81, RHOA, SLC18A3

Column: pone.0314125.s001.xlsx-T_vulgaris-Carvacrol; pone.0314125.s001.xlsx-Z_officinale-Carvacrol
Genes (99): DUSP3, TYR, GABBR2, LDHA, HSD11B1, MAPK8, DRD1, HSD17B3, RNASEH1, ADRA1B, ESR2, KCNMA1, GAPDH, CHRM5, LDHB, JAK1, QPCT, TNNC1, EPHX2, GPR84, SLC6A2, HTR2C, NOS1, F2, CTSK, PGR, PANK3, MAOA, JAK2, ESR1, DAO, HRH4, PTK6, AKT1, CXCR2, CA4, ASAH1, DRD4, CA2, CD38, NISCH, PRKCA, ADRB2, DRD3, ALB, IDO1, POLB, JAK3, AR, MAPK9, SLC6A3, PTGS1, CYP26B1, GPR18, CYP26A1, SIRT2, HTR2B, AURKA, HTR6, MC4R, DRD2, GABRA1, ALDH1A1, CHRM1, HDAC8, ALOX12, BCHE, ESRRG, CYP19A1, CCR2, CLK1, DRD5, HDAC6, ADRB1, CDK2, CHRM2, NOS3, EPHX1, TUBB1, MAPT, HDAC1, ALPL, ACHE, CA5A, TRPA1, CNR1, LTB4R, MAP2, PAK1, KDM4E, GPR55, HDAC11, HDAC10, SLC6A4, HDAC3, CYP11B1, MAPK10, FGFR1, FLT3

Column: pone.0314125.s001.xlsx-T_vulgaris-α-Cadinol; pone.0314125.s001.xlsx-Peppermint-α-Cadinol
Genes (99): PTGES, IL6ST, C5AR1, CCR1, IDO1, NR1H2, JAK1, DHCR7, NPC1L1, NPY5R, CD81, TOP2A, NR3C1, GRM5, BCHE, PTPRF, CHRM3, CDC25B, CYP51A1, PGR, CYP19A1, PTPN11, PREP, VDR, PTGS2, RASGRP3, HIF1A, SLC6A3, G6PD, PER2, ESR1, NOS2, AR, RORA, SRD5A2, LTB4R, ICMT, SLC10A2, ACP1, OXTR, PDE4D, CES2, NR1I3, SERPINA6, CYP17A1, SLC6A4, SCD, PLA2G1B, PTGER1, PPARA, FAAH, SREBF2, NR3C2, SLC6A2, PTGS1, SPHK2, ESR2, PABPC1, PRKCD, TBXAS1, PPARD, CYP2C19, SLC18A3, JAK2, PTGER2, ACHE, KCNH2, HSD11B1, CHRM2, LSS, PTPN1, HMGCR, FABP3, SHBG, FABP5, PTPN2, ABHD6, FABP4, TERT, GLRA1, FFAR1, RORC, JAK3, POLB, FABP1, SPHK1, TOP1, TRPM8, PRKDC, ATP12A, PSEN2, NR1H3, PTPN6, UGT2B7, CDK8, SQLE, AKR1B10, HSD11B2, EIF2AK1

Column: pone.0314125.s001.xlsx-T_vulgaris-Isoborneol; pone.0314125.s001.xlsx-Z_officinale-Isoborneol
Genes (100): HSD17B3, GABRA2, SPHK1, CYP11B1, NR1H4, SERPINA6, MTNR1B, SLC22A6, TRPM8, NR3C1, NR1I3, NQO2, NR1H3, P2RX7, PTAFR, FABP4, OPRM1, IDO1, CHRM4, HMOX1, PABPC1, AR, NR3C2, BRD2, AKR1B10, BCHE, DHODH, MAPK8, HSD17B2, HSD11B1, SLC18A3, CA2, BRD4, SHH, BRS3, ICMT, VDR, JAK1, TNKS2, CA4, ADORA2B, SIGMAR1, CDC25B, ESR1, TBXAS1, CYP51A1, OPRK1, CA1, DPP4, BRD3, POLA1, JAK2, ACP3, UTS2R, CYP19A1, IMPDH2, TYMS, HTR2C, TRPV3, OPRD1, PTGFR, ADRA2C, FFAR1, NPC1L1, POLB, ALOX5, STK3, KCNA5, PGR, PPARD, HDAC2, HRH3, G6PD, MTNR1A, LTA4H, PTGER2, FABP2, TRPV1, FABP3, CHRM1, PPARA, SHBG, CHRM3, ESR2, MMP13, CYP11B2, CDC25A, ADRA1A, FABP5, UGT2B7, GPBAR1, DRD2, SLC6A3, TTK, PTGS2, GABBR1, EIF2AK1, LRRK2, LIPA, PRMT3

Column: pone.0314125.s001.xlsx-T_vulgaris-Pinocarveol; pone.0314125.s001.xlsx-Z_officinale-Pinocarveol
Genes (100): PTPN6, NR1H4, STK3, HDAC2, NQO2, HMOX1, JAK2, SAE1, PARP1, LIPA, CCNE2, DHODH, LTA4H, CA4, BRD2, CHRM1, RORC, CHRM3, UTS2R, CHRM2, SHH, IDO1, TNNC1, KDR, BRD4, EGFR, CYP19A1, CA2, MAPK8, ESR1, ACP3, PTGES, CTSS, CTSK, PIM1, SLC6A2, TYK2, NOS1, MAPK1, OPRK1, PIM2, SREBF2, PTPN2, KCNA5, PTK2, SCN9A, JAK1, MTNR1A, MDM2, HTR2C, TYMS, NR1H3, CES1, EPHA4, SLC6A4, CHRM4, ADRA2C, PRKDC, HSD17B2, ELANE, AURKA, HSD11B1, EIF2AK1, NR3C2, LRRK2, RORA, CDC25A, CA1, PABPC1, CYP11B2, POLB, JAK3, CLK4, NR1I3, IMPDH2, UGT2B7, NR4A1, AKR1B10, OPRD1, TRPV3, CYP11B1, ATP12A, DRD2, RPS6KA5, STK26, SCN5A, AR, NPC1L1, PTAFR, BRD3, ADRA1A, MTNR1B, OPRM1, CDC25B, BCHE, GPBAR1, ACHE, TRPM8, ICMT, PTGS1

Column: pone.0314125.s001.xlsx-T_vulgaris-Spathulenol
Genes (100): CYP51A1, SLC6A3, MAPK8, SCN5A, DRD2, JAK3, CCR9, AVPR1A, LIPA, PGGT1B, PTK2B, SLC10A2, CNR2, IDO1, TSPO, BCHE, NPC1L1, PIM1, CYP11B2, NQO2, ROCK2, POLB, BRD2, PARP1, HIF1A, GRM5, EZH2, CLK4, SLC18A3, CHRM3, CHRM1, SREBF2, OPRK1, CTSK, SLC6A9, SHBG, CYP17A1, EIF2AK1, AR, PER2, CNR1, MTNR1B, RHOA, ESR1, ADRA1A, TRPV3, PIM2, PRKCQ, NPY2R, KCNA3, SLC6A4, NR4A1, C5AR1, CYP11B1, ALOX5, HSD17B3, AKR1C3, UGT2B7, PIK3CD, HSD17B2, ABHD6, HRH3, HSD11B1, BRS3, PABPC1, PTGS2, OPRD1, MAPK14, NR1H3, CYP19A1, PGR, MMP13, EPHX2, EGFR, ESR2, ERBB2, ACHE, P2RX7, LRRK2, STK3, OXTR, SAE1, JAK2, PLA2G7, BRD3, NPY5R, ICMT, TRPV1, BRD4, PIK3CA, PTGS1, PIK3CB, ATP12A, JAK1, PSEN2, AKR1B10, PRKDC, MTNR1A, KCNA5, SCN9A

Column: pone.0314125.s001.xlsx-T_vulgaris-1-octan-3-ol; pone.0314125.s001.xlsx-Z_officinale-1-octan-3-ol
Genes (100): PYGL, SCN5A, KCNA5, ADRA2C, CDK5R1, ELANE, CYP11B2, CDK1, CASP1, AR, PARP1, CHRM1, PIM3, JAK1, ADRA1A, NR1I3, CHEK1, TNNC1, AOC3, TRPM8, IDO1, KDR, PIM1, LTA4H, HRH3, MGLL, JAK3, F2RL3, MAP3K14, CA2, AURKA, CHRM5, EGFR, IGF1R, MTNR1A, NR3C2, KCNE1, FGFR1, PTGS1, STK26, SIGMAR1, MTNR1B, MAPKAPK2, ADORA2B, ALOX5, CYP2C9, RPS6KA5, LRRK2, HSD17B2, CYP2C19, MAPK1, DRD4, PSEN2, ABCC9, CHRNA3, JAK2, HSD11B1, SAE1, CCNE2, SLC6A3, KIF11, DRD2, DHODH, UTS2R, UGT2B7, CA4, CYP51A1, PGR, CHRM3, NQO2, LIPE, MAPK8, PTK2, KDM1A, TYMS, PTAFR, OPRK1, TRPV3, CYP19A1, BACE1, LIPA, SCN9A, TNKS2, ACP3, NR1H3, NOS1, CHRM2, CHRM4, INSR, CES1, OPRD1, TYK2, ADORA2A, CYP11B1, KCNJ11, HMOX1, OPRM1, NOS2, STK3, CA1

Column: pone.0314125.s001.xlsx-T_vulgaris-octan-3-ol; pone.0314125.s001.xlsx-Z_officinale-octan-3-ol
Genes (100): CDC25B, ESR2, CYP19A1, TRPV3, AR, DPP4, GSK3B, HSD17B2, CYP2C19, SIGMAR1, EGFR, PER2, TYK2, CYP2C9, ABCC9, CCNB3, PYGL, CHRM5, CA4, NR1H4, NPC1L1, ADRA2C, PSEN2, PGR, ADORA3, CHRM1, GPBAR1, KCNH2, TRPM8, FABP3, FABP2, PIM1, SCN9A, JAK2, CA2, CYP11B1, MAPK3, NR1H3, SHH, CHRM2, AKR1C3, FFAR1, KCNA5, PTAFR, KCNJ11, DRD2, PRKCD, SPHK1, OPRD1, SCN5A, STK3, CHRM3, NR3C1, MAPK1, LRRK2, EIF2AK1, JAK3, TRPV1, LIPA, CDC25A, PARP1, FABP5, EPHX2, PIM3, NR3C2, CYP11B2, UGT2B7, FABP4, MTNR1A, OPRK1, CNR1, KCNE1, JAK1, CHEK1, UTS2R, CA1, ACP3, EPHA4, HMOX1, MAP3K14, SLC6A4, IDO1, NR1I3, ESR1, OPRM1, CHRM4, ADRA1A, CYP17A1, HMGCR, CDK1, SLC6A3, SHBG, HSD11B1, PRKCA, F2RL3, PTGS2, AOC3, TYMS, PRKCG, STK26

Column: pone.0314125.s001.xlsx-T_vulgaris-Italicene
Genes (88): CXCR3, CD81, SREBF2, TRPV1, CHRM2, SRD5A1, LSS, MAPK3, CDC25A, AKR1B10, SCD, SLC6A2, FABP1, NR3C2, PTPN2, RBP4, SLC6A3, PTGES, SERPINA6, PTPN11, CTSD, PREP, TERT, HMGCR, PRKCH, PPARG, CYP2C19, PDE4D, BCHE, SIGMAR1, AR, PGR, ACHE, TRPA1, SQLE, PTGS1, NR1H3, FFAR1, POLB, CNR2, DHCR7, NR1H2, MAOB, NPC1L1, ALOX5, FABP3, ESR2, CES1, RORC, NR1I3, RORA, SRD5A2, CYP17A1, CDC25B, PTGER1, CYP19A1, HSD11B2, BACE1, G6PD, ESR1, HSD11B1, ADORA3, CYP51A1, SLC6A4, TOP1, UGT2B7, PLA2G1B, NOS2, PPARA, PTGER2, ACP1, FABP4, CES2, PTPN1, PTGS2, NR1I2, FNTA, FAAH, SHBG, FABP5, CCR5, NR3C1, PPARD, CNR1, HSD17B3, PTGIR, PTPRF, PTPN6

Column: pone.0314125.s001.xlsx-T_vulgaris-E-Isocitral; pone.0314125.s001.xlsx-Peppermint-E-Isocitral
Genes (100): CTSL, GSR, HLCS, MTNR1A, CA14, FABP3, CA1, MCL1, P2RX7, TRPA1, NQO2, ICAM1, PTK2B, JAK2, IKBKB, SLC5A7, MMP13, CHRM1, CYP2C19, ALOX15, NOTUM, EPHX1, SELE, ADH1A, MMP1, ADH4, EPHX2, IMPDH2, SLC6A3, AR, SRD5A2, GABRB3, PTPRC, HTR2C, PSMB5, PGR, HDAC1, ADH1C, CHRM5, TGM2, CHRM3, CCND1, CTSK, TERT, DRD2, SIGMAR1, ALOX12, CA9, GRM5, ACE, MAOA, CA3, HSPA1A, TPO, ABCG2, CYP2A6, NR4A1, CNR2, PSEN2, PARP2, HDAC6, MAOB, IDO1, PTPN2, SLC6A4, SLC6A2, ADH1B, PTPRF, ALDH1A1, TDO2, HSD11B1, MPO, PTPN1, CTSB, NR3C1, MGLL, JAK1, MTNR1B, CHRNA4, DRD4, ADH7, CA12, FAAH, PARP1, DBF4, SRD5A1, SIRT2, CYP17A1, TYMS, CA2, NOS2, TTR, CHRM2, CHRM4, CDC25B, ALOX5, HMOX1, TYMP, PTGS2, CA7

Column: pone.0314125.s001.xlsx-T_vulgaris-Calarene; pone.0314125.s001.xlsx-Z_officinale-Calarene
Genes (90): G6PD, ALOX5, PPARG, SHBG, BACE1, FABP5, NOS2, FABP3, ESR1, PLA2G1B, NR3C1, NR1I2, HSD11B1, SREBF2, CYP51A1, PPARA, NR1H2, SLC6A3, ADORA3, NR1I3, HMGCR, RBP4, PRKCH, PTGS1, NR3C2, CD81, SCD, PTPN6, SLC6A2, CYP2C19, RARB, MAPK3, PTGES, PPARD, CES2, LSS, FNTA, SRD5A2, SQLE, PDE4D, CES1, DHCR7, FABP4, ACP1, CHRM2, NPC1L1, FABP1, CNR1, FAAH, CTSD, RARA, RORA, ESR2, SERPINA6, CXCR3, CYP19A1, TRPV1, SLC6A4, PTGS2, CCR5, CDC25B, PTPN1, PTPN2, SRD5A1, HSD17B3, TERT, TRPA1, MAOB, HIF1A, PGR, ACHE, RORC, FFAR1, SIGMAR1, CNR2, PTPRF, NR1H3, BCHE, PREP, UGT2B7, RXRA, PTPN11, AKR1B10, AR, CYP17A1, POLB, HSD11B2, CDC25A, TOP1, RARG

Column: pone.0314125.s001.xlsx-T_vulgaris-T-Cadinol; pone.0314125.s001.xlsx-Z_officinale-T-Cadinol
Genes (100): GLRA1, PTPN6, OPRD1, MTNR1A, CES2, PSEN2, SLC6A3, FFAR1, FABP4, BCHE, PTPN11, SLC6A4, G6PD, FABP1, OPRK1, CYP19A1, AKR1B10, PIK3CA, ESR2, PTPN2, SLC10A2, EPHX2, CA1, TERT, NR1I3, DHCR7, BRD4, TBXAS1, NR3C2, NOS2, NR1H3, LSS, ATP12A, PPARD, ABHD6, PTGER2, SHBG, PTGS2, FABP5, PDE4D, PREP, PPARA, SERPINA6, OXTR, CDC25A, C5AR1, PIK3CB, TOP2A, RORA, PTGS1, ACHE, SQLE, BRD3, HSD11B1, ICMT, PLA2G1B, POLB, CA2, SCD, NPY5R, EIF2AK1, NR1H2, HIF1A, LIPA, CDC25B, CYP2C19, TRPM8, SREBF2, SLC6A2, TOP1, AR, PTPN1, FABP3, NPC1L1, RORC, CA4, CHRM3, PABPC1, PER2, CD81, P2RX7, HMGCR, CYP17A1, KCNA5, PTGES, PTPRF, CHRM2, IDO1, UGT2B7, SLC18A3, LTB4R, PPARG, CYP51A1, ACP1, PGR, FNTA, ESR1, RASGRP3, NR3C1, BRD2

Column: pone.0314125.s001.xlsx-T_vulgaris-β-Selinenol; pone.0314125.s001.xlsx-Z_officinale-β-Selinenol
Genes (100): SHBG, CDC25A, MTNR1A, TRPM8, CLK4, KCNA3, PRKCE, RASGRP1, SHH, EZH2, PRKCB, HRH3, SLC18A3, PTPN1, NOS1, IL6ST, CHRM2, UGT2B7, CYP11B2, GABBR2, SCN5A, SQLE, CDC25B, PRKCQ, SLC10A2, HSD11B1, SLC6A2, PRKCG, PIK3CB, JAK2, NR1H3, HMGCR, GCGR, PTPN22, OPRD1, EPHX2, KCNH2, CDK8, ESR2, KCNA5, SLC6A4, CYP19A1, MMP13, C5AR1, OXTR, AR, CHRM5, CHRM3, CHRM1, GRM5, SCN9A, AKR1B10, PIK3CA, SREBF2, CYP17A1, ACHE, CCR1, ATP12A, CYP2C19, P2RX7, AKR1C3, LRRK2, NPY5R, ESR1, CHRM4, CA4, MTNR1B, TYK2, EIF2AK1, ABHD6, PGGT1B, CYP11B1, LIPE, CA1, BCHE, CA2, OPRK1, TRPV3, KDR, CNR2, TRPV1, PTGS1, JAK1, ICMT, BRD4, NR1I3, PRKCD, PIK3CG, PER2, PRKCA, JAK3, CYP51A1, PRKDC, PIK3CD, SAE1, HSD17B2, PSEN2, NPC1L1, LIPA, PABPC1

Column: pone.0314125.s001.xlsx-T_vulgaris-Pulegone
Genes (97): ALOX5, PTPRF, CTSL, METAP1, CD81, ADH1A, PDE4D, G6PD, BRD9, TERT, CYP17A1, ADH1C, DRD2, ESR1, LTB4R, PPARA, RORC, EPHX1, CTSD, SRD5A2, CHRM1, ACE, EPHX2, HSD11B1, ATP12A, MPO, PRKCH, CHRNA4, TRPV1, TYMS, ESR2, TRPA1, NR3C1, ADORA3, DRD4, NR1I2, TBXAS1, HSD11B2, NR3C2, SCD, FABP5, NR1I3, HMGCR, PTGS1, PTPN6, SLC6A3, MTNR1B, CDC25B, MTNR1A, SRD5A1, CES1, FAAH, FABP4, CDC25A, CYP19A1, NR1H3, AR, SIGMAR1, FFAR1, CCR5, CNR1, PTGES, PTPN11, CES2, SHBG, FDFT1, BACE1, BCHE, HSD17B3, SERPINA6, PTGS2, PARP1, CNR2, MAOB, PPARG, TOP1, PGR, CTSK, AKR1B10, NPC1L1, RORA, UGT2B7, PTPN1, HTR7, FABP1, GSK3B, FABP3, ACP1, NR1H4, PPARD, CTSB, PLA2G1B, PTPN2, P2RX7, POLB, CYP51A1, MAPK3

Column: pone.0314125.s001.xlsx-T_vulgaris-Eugenol_methyl_ether
Genes (98): MCHR1, JUN, CCNB3, MKNK1, CISD1, PDE11A, GRM2, PIK3CA, TNKS2, PDE10A, TYK2, CHRM3, HTT, XPO1, NOS1, EP300, PGGT1B, MGLL, PIK3CB, CTSS, PDE7A, GALR3, NQO1, LRRK2, GRM4, ADORA2A, AR, CHRM1, CYP11B1, PDE7B, CDC7, PDGFRA, JAK1, EPHB3, GABRA1, CCNE2, CCND3, DRD2, NOS3, TNKS, CTSV, PARP1, BRD9, CYP2A6, PABPC1, BDKRB2, CTSF, CHRM5, CTSK, HPGDS, CHRM2, CTSC, BRPF1, JAK2, RGS4, CYP3A4, TBXAS1, USP13, CTSH, HMGCR, CA13, NUDT1, HSD17B3, USP10, GABRA5, CYP19A1, KAT2B, NQO2, SRC, TGM2, QPCT, GRM5, CA2, FNTA, CREBBP, F13A1, MST1R, HTR2A, GABRB3, PDE3A, MIF, ACHE, ALOX15, PTGS1, HMOX1, PIK3CD, CCNC, JAK3, PDE9A, PDE5A, CA3, ADORA2B, CYP17A1, P2RX7, PDE2A, CYP11B2, CALM1, KDR

Column: pone.0314125.s001.xlsx-T_vulgaris-Benzene_acethaldheyde
Genes (98): PDE10A, CREBBP, CCNC, AR, NOS3, CYP19A1, TNKS, F13A1, PDE3A, CCNB3, PGGT1B, HPGDS, PDE9A, HTT, PIK3CB, KAT2B, JAK2, MIF, CHRM2, GABRA5, GRM4, FNTA, JUN, GRM2, PABPC1, HSD17B3, GALR3, MKNK1, NOS1, BRPF1, TYK2, PIK3CA, RGS4, KDR, MGLL, TNKS2, MCHR1, PIK3CD, EPHB3, PDE11A, NQO1, PDE2A, GABRA2, CTSV, CA2, ACHE, NQO2, PDGFRA, CISD1, PDE7A, CYP11B2, PARP1, PDE5A, CTSH, CALM1, JAK1, CYP17A1, DRD2, BRD9, CTSK, P2RX7, CTSC, HMGCR, EP300, CYP11B1, ADORA2B, NUDT1, ALOX15, CHRM1, GABRB3, QPCT, CA13, TBXAS1, JAK3, CA3, CTSS, BDKRB2, LRRK2, GRM5, CYP2A6, USP10, PTGS1, CHRM5, XPO1, CHRM3, ADORA2A, CCNE2, GABRA1, USP13, TGM2, CTSF, HMOX1, HTR2A, CDC7, MST1R, PDE7B, SRC, CYP3A4

Column: pone.0314125.s001.xlsx-T_vulgaris-α-muurolol; pone.0314125.s001.xlsx-Z_officinale-epi-α-muurolol
Genes (100): NR3C1, TRPV3, NR1I3, CYP2C19, SREBF2, FFAR1, CYP19A1, PTPN1, FABP1, BCHE, G6PD, PLA2G1B, GLRA1, MTNR1B, CA4, PTGS1, CDC25B, HRH3, TOP2A, SERPINA6, CYP17A1, PTPN11, PTGES, PTPN6, PPARA, HSD11B1, PTGS2, TRPM8, RASGRP3, NPY5R, PTPRF, CA2, CHRM2, HIF1A, SQLE, UGT2B7, PIK3CB, LIPA, EPHX2, LSS, PIK3CA, ICMT, NR1H2, CDC25A, SHBG, CD81, FABP3, NOS2, BRD2, SLC10A2, SLC18A3, EIF2AK1, SCD, P2RX7, ACP1, NR3C2, PPARD, DHCR7, ACHE, RORC, TERT, ATP12A, CES2, ABHD6, PDE4D, C5AR1, MAPK3, TOP1, SLC6A4, FABP4, PREP, NPC1L1, NPY2R, PABPC1, CYP51A1, AR, FABP5, PARP1, ESR1, BRD4, HMGCR, CA1, PSEN2, SIGMAR1, PPARG, PGR, PTPN2, ESR2, SLC6A3, LTB4R, IDO1, RORA, POLB, MTNR1A, FNTA, NR1H3, SLC6A2, OXTR, AKR1B10, BRD3

Column: pone.0314125.s001.xlsx-T_vulgaris-cis-cadinen-4-en-7-ol; pone.0314125.s001.xlsx-Z_officinale-cis-cadinen-4-en-7-ol
Genes (99): BRD4, G6PD, PTGER2, FABP5, HRH3, ESR1, RORA, NPY2R, CDC25B, PDE4D, PTPRF, NR3C1, SLC10A2, TERT, PSEN2, HSD11B1, EBP, FNTA, AR, TOP1, CYP17A1, FFAR1, SCD, GLRA1, CYP19A1, BRD3, ACP1, CHRM1, PLA2G1B, IDO1, PTPN1, EPHX2, NR4A1, PGR, PPARG, SIGMAR1, BCHE, PIK3CB, FABP1, CDC25A, NOS2, PABPC1, TRPM8, BRD2, VDR, PTGER4, UGT2B7, ABHD6, SHBG, CD81, CHRM2, SLC6A4, MTNR1A, SLC6A3, FABP3, PTPN11, NR1H2, PIK3CA, POLB, SERPINA6, SLC6A2, SLC18A3, PTPN6, PREP, PTPN2, ICMT, SHH, PTGS2, PPARA, TRPV3, SREBF2, LIPA, SQLE, RORC, HMGCR, CYP51A1, PRKCH, ATP12A, TBXAS1, PTGIR, MAPK3, P2RX7, NPC1L1, MTNR1B, CES2, CHRM3, CA4, NPY5R, CYP2C19, FABP4, ACHE, AKR1B10, EIF2AK1, PPARD, DHCR7, OXTR, NR1H3, ESR2, NR1I3

Column: pone.0314125.s001.xlsx-T_vulgaris-Myrtenal; pone.0314125.s001.xlsx-Z_officinale-Myrtenal
Genes (100): CA4, FABP3, SRD5A1, FFAR1, PARP1, AKR1B10, HTR7, ADH1B, SLC5A7, CDC25A, CYP51A1, PTPN11, PTPN2, CTSD, PPARD, CYP2A6, ESR2, DNMT3A, PTGS1, ADH1A, BACE1, CTSK, CHRM5, CA1, CCR5, CYP17A1, EPHX2, PTPN1, TOP1, RORA, PTGES, FNTA, SRD5A2, ADAM17, TPO, IMPDH2, HMOX1, G6PD, HSD11B1, PPARG, CES2, CHRM4, TERT, GPBAR1, CD81, FAAH, ADH1C, FABP1, HSD11B2, BCHE, ESR1, HSD17B3, NR1I2, SIGMAR1, NR3C2, P2RX7, DRD4, FABP4, SERPINA6, FDFT1, TRPV1, PREP, NR1I3, MPO, TYMS, PGR, PPARA, PTPN6, GLUL, IL6, TRPA1, PLA2G1B, POLB, SHBG, HMGCR, ACP1, CNR1, ADORA3, CNR2, NPC1L1, NR1H3, AR, NR3C1, CES1, CA2, FABP5, SLC6A3, MAPK3, CHRM1, PRKCH, PDE4D, DRD2, ALOX5, ADH4, METAP1, POLA1, RORC, NOS2, CYP19A1, SCD

Column: pone.0314125.s001.xlsx-T_vulgaris-endo-fenchol
Genes (99): CA2, ROCK2, G6PD, EIF2AK1, NR3C1, LIPA, ADRA2C, ESR1, GPBAR1, EIF4H, LIPE, ADRA1A, SLC6A3, PTAFR, SHH, CDC25A, CHRM4, ADORA2B, LTA4H, PRMT3, P2RX7, HRH4, MTNR1A, NQO2, MAPKAPK2, TRPM8, SPHK1, NR1H3, PABPC1, POLB, FABP4, PPARA, TYMS, SIGMAR1, KCNA5, UTS2R, SHBG, OPRK1, NR1I3, CYP19A1, BRD2, CA1, POLA1, FFAR1, PGR, DHODH, OPRD1, HSD17B2, NR3C2, BACE1, BRD3, HSD11B1, TRPV3, BRD4, GABRA2, TTK, VDR, GABBR1, NR1H4, AKR1B10, ELANE, DPP4, ADORA2A, MAPK8, UGT2B7, LRRK2, FABP3, ALOX5, PTGER2, FABP5, HSD17B3, MTNR1B, AR, ESR2, TNKS2, SERPINA6, PTGFR, HMOX1, PPARD, CDK1, IDO1, OPRM1, JAK1, CA4, PTGS2, ICMT, CDC25B, JAK2, TBXAS1, HRH3, NPC1L1, BCHE, DRD2, HTR2C, PARP1, SLC18A3, FABP2, MMP13, IMPDH2

Column: pone.0314125.s001.xlsx-Z_officinale-Gingerol
Genes (98): FLT1, LIMK1, WEE1, PTGFR, GSK3A, JAK2, HSD17B1, CDK1, NOS2, TUBB1, HTR1A, COMT, BRAF, SLC6A3, TNK2, WNT3A, CHEK1, STAT3, CNR2, CRHR1, LYPLA2, TYK2, CDK7, PIK3CB, MTOR, JAK3, ALOX15, CYP51A1, PPARG, DUT, CA4, CNR1, FCER2, HMGCR, LYPLA1, CFD, ADA, ECE1, ADAMTS4, MAPK3, PFKFB3, GSK3B, PDE4B, CA2, KCNJ1, ROCK1, LRRK2, PDF, MDM2, AR, PTGES, SYK, RET, MAOB, CCND1, ESR1, JAK1, ITK, TK1, GAK, P2RX3, PIK3C2B, TTR, HSD11B1, MAP2K1, CDK9, ACHE, NR3C1, PDPK1, PDK1, PDE10A, PIK3CD, CCNE1, MAOA, AKR1B10, EPHB4, PIM2, KDR, CDK5R1, IGF1R, PIK3CG, HSP90AA1, KIF11, PIK3CA, CYP19A1, ROCK2, POLA1, PRKDC, PTPN1, SHBG, CCNE2, PDE2A, CDK2, TNKS2, PARP1, PIM3, ADAMTS5, ALOX5

Column: pone.0314125.s001.xlsx-Z_officinale-Citral
Genes (100): ESR1, TRPA1, CHRM2, HLCS, CHRNA7, CA9, CCND1, PARP2, ADH1B, TPO, SRD5A1, ESR2, PTPN2, FABP4, HSPA1A, DBF4, CHRM5, GSR, MPO, IMPDH2, CHRM1, CA5B, PTK2B, PTPRC, FABP3, JAK1, NAAA, GLI1, CYP2C19, LIPE, CHRM3, DRD1, AKT1, CA1, CA13, TGM2, PTPRF, F13A1, P2RX7, CA14, MAOA, FABP1, CYP2A6, ALDH1A1, CENPE, GSK3B, SELE, PDE4D, TERT, CYP11B1, PPARG, PSEN2, PGR, DRD2, CHRM4, MGLL, NR4A1, ADH1A, MAOB, CYP19A1, EPHX1, PTGS1, PABPC1, GLI2, PDE7A, HMOX1, ADH7, CYP11B2, IKBKB, HASPIN, PARP1, DYRK2, TYMP, CDC25A, HTR2C, CA7, NAT1, AOC3, EPHX2, NOTUM, JAK2, ICAM1, CHRNA4, TTR, MTNR1B, PTGS2, ADH4, NQO2, ADH1C, TBXAS1, CA12, ACHE, CEL, CTSK, CA2, PSMB5, CA3, CNR1, MTNR1A, UGT2B7

Column: pone.0314125.s001.xlsx-Z_officinale-2-Nonenal
Genes (98): TDP2, EPAS1, ADH7, HLCS, EPHX1, JAK2, EPHX2, PGR, SRD5A1, PTPN2, CHRM1, MPO, CYP11B1, ADH1A, SRD5A2, NR1I2, GLI2, ADH1C, CETP, MAOA, HTR2C, ADH1B, TRPA1, ABL1, GLI1, CDK1, PRKCH, PTPN11, CA12, BACE1, PARP2, PPARA, CYP2A6, ASAH1, ADORA3, CDC25B, TPO, POLB, MAOB, NR4A1, ALOX5, PIM2, PTGES, IKBKB, PARP1, PTPRF, TTR, AOC3, NQO2, STS, MTNR1A, ADH4, BCHE, NR3C2, ALOX12, EGFR, HSD17B3, SELE, MTNR1B, GSK3B, PTK2B, DRD2, HSD11B2, GRM1, PSMB5, AR, UGT2B7, NOTUM, CASP3, HPGD, CEL, CHRM3, TYMP, NR3C1, CYP11B2, NPC1L1, HSD17B1, HMOX1, CYP19A1, NR1I3, HSPA1A, ATP12A, SHBG, CDC25A, ALOX15, PTPRC, ICAM1, JAK1, AKR1B10, NAAA, MAPK3, SERPINA6, HSP90AA1, AKR1B1, CYP17A1, PIM1, SRC, ALDH1A1

Column: pone.0314125.s001.xlsx-Z_officinale-δ-Elemene
Genes (81): PPARD, ALOX5, FABP1, SRD5A1, PPARA, PTGS1, SHBG, FFAR1, PTPN2, SQLE, ESR2, CYP17A1, HSD17B3, ADORA3, NR3C2, RBP4, CNR1, PLK1, RORA, TERT, PTGES, NR3C1, RARA, NOS2, PLA2G4C, PTPN1, FABP4, HMGCR, CES2, PREP, MGLL, NR1I3, TRPV1, MAOB, CXCR3, PGR, PLA2G4B, CES1, LSS, RARG, SERPINA6, ACHE, AR, RXRG, BCHE, NR1I2, ESR1, SCD, KMT5A, GLI2, RXRA, GLI1, CYP51A1, UGT2B7, NR1H3, TOP1, ADORA2A, FABP5, POLB, ADORA1, CHRM2, FABP3, RORC, CYP19A1, CYP2C19, PPARG, CYP1A2, SIGMAR1, HTR2A, FAAH, SREBF2, SLC6A2, NPC1L1, PIN1, CNR2, PLA2G4A, SLC6A4, PTPN6, CTSD, RARB, SRD5A2

Column: pone.0314125.s001.xlsx-Z_officinale-Cyclosativene
Genes (20): NISCH, NR1H4, GPBAR1, PPARA, CXCR3, NR1I3, ESR2, MAOB, ACHE, POLA1, HSD11B1, CNR2, AR, CDC25B, CYP19A1, CDC25A, UGT2B7, SHH, ESR1, SHBG

Column: pone.0314125.s001.xlsx-Z_officinale-p-Menth-1-en-8-ol_acetate
Genes (96): LCK, HSD17B3, NR1H3, CTSL, F2, CCR5, CYP17A1, PTPN1, CA1, HSD17B2, HMOX1, IDH1, HTR2C, BDKRB2, LSS, MCHR1, CHRNA4, PRKDC, TAS2R31, ADRA2A, GRM5, NR1H2, TNKS2, PDE10A, CTSC, ALDH1A1, AKR1C3, FLT3, CA12, HSD11B1, SLC6A4, NR3C2, TGFBR1, FAAH, SLC6A3, GABRB3, HIF1A, QPCT, AKR1C2, CA2, ELANE, AKR1C1, POLB, ADRA1D, LIPE, SQLE, XPO1, TAAR1, SHBG, PTPN2, CTSH, ADRA2C, ADRA1A, GABRA2, PLA2G1B, PTPRF, PDE5A, NR1I2, ACP1, ATP4B, CTSS, CYP19A1, PTGES, MET, CYP11B1, ADRA2B, CTRB1, PRSS1, CTRC, HMGCR, CYP11B2, KCNK2, PIK3CD, EPHX1, CTSV, CREBBP, PLA2G6, AKR1B10, CTSB, CYP3A4, CES2, ALDH3A1, CYP2A6, CYP2B6, DHFR, CTSK, DNMT3A, ALDH2, MAPK14, CTSF, P2RX7, MGLL, GRM4, RORC, PTGS2, EGFR

Column: pone.0314125.s001.xlsx-Z_officinale-Bergamotene
Genes (66): FAAH, SRD5A1, SERPINA6, NR3C1, CNR2, RBP4, PTGES, NR1H3, CDC25A, PPARD, RORC, FABP5, TRPV1, CXCR3, CTSD, PTPN1, PTGS2, SLC6A2, SCD, SLC6A4, RORA, TERT, CYP2C19, TOP1, MAOB, PTPN2, FABP3, SHBG, PREP, AR, HSD11B1, SQLE, CCR5, CHRNA4, ESR2, CNR1, NPC1L1, CDC25B, FABP4, PPARG, ESR1, NR1I2, NR3C2, HMGCR, CYP17A1, CHRM2, PPARA, ACHE, SRD5A2, HTR2A, HSD17B3, NR1I3, PGR, TRPA1, ATP12A, SREBF2, FABP1, CES2, PTPN6, SIGMAR1, CES1, PTGS1, CYP19A1, UGT2B7, CYP51A1, BCHE

Column: pone.0314125.s001.xlsx-Z_officinale-Neryl_aceton
Genes (96): HLCS, ALOX12, EPHX1, PDE5A, PTGDR2, CTSL, OPRM1, CA2, PARP1, MMP9, AVPR2, CHRM3, SIRT2, MAOA, DRD2, FAAH, HSP90AA1, ICAM1, NQO2, MTNR1B, P2RX7, GABRG2, CYP11B1, SPHK2, ABCG2, PDE9A, NMT1, HDAC6, MMP3, PSEN2, CYP11B2, CA1, KCNA5, EPHX2, ADH1B, CHRNA7, S1PR3, AKT1, PRMT3, HCRTR2, CACNA1B, CHRM2, NAAA, ADORA1, PSMB5, MMP8, ADH1A, SIRT1, PDE7B, NOS1, TGFBR1, CYP19A1, GRK2, SLC18A3, TSPO, S1PR1, CHRM1, SLC27A4, MAOB, MTNR1A, GABRA1, HDAC1, JAK2, ADH1C, GABRB3, MMP1, ALOX15, CTSK, ADAMTS5, HRH1, SCN2A, PIM1, CA7, CTSB, SLC6A3, PTAFR, KIF11, BRD4, NOS3, NAMPT, GRM5, PDE7A, CYP2C19, MMP13, ACHE, HTR2C, HCRTR1, TRPV1, GRM1, SCN10A, SLC6A4, CNR2, HSD17B2, GABRA2, SELE, TRPM8

Column: pone.0314125.s001.xlsx-Z_officinale-Cuparene
Genes (100): RARB, THRA, RCOR1, KDR, HSD17B3, MIF, SHBG, ALOX12, ADRA2C, FDFT1, THRB, TRPV1, HMGCR, ALOX15, DUSP3, ALOX5AP, SLC6A3, SHH, ESR2, CNR1, HTR6, SLC22A6, ENPP2, SLC5A2, KIF11, GPR18, FYN, S1PR1, S1PR4, CHRM3, AHR, HTR2A, TTR, PTGS1, PTGER3, TAAR1, CXCL8, NR1H2, CHRM1, SLC13A5, ADORA3, HSD11B1, TYMS, IGF1R, CES2, S1PR2, SRD5A2, SLC6A2, SLC6A4, POLB, KDM1A, CHRM2, ADRA2B, CYP19A1, S1PR5, SPHK2, LTB4R, TYR, PTGFR, PTK2, CNR2, ALOX5, RARA, SLC18A2, ACACB, CYP1A2, AR, NR1H3, CDC25A, OPRL1, SIGMAR1, HRH1, ALK, S1PR3, CXCR3, MAOA, PTGER2, DRD2, PGR, FAAH, KCNH2, ACHE, HAO1, TACR2, HDAC1, SRC, PTGS2, HTR2B, IDO1, HTR2C, ADRB3, PTGER1, MAOB, PLG, UGT2B7, CES1, ADRA2A, CHRNA4, ESR1, GPR55

Column: pone.0314125.s001.xlsx-Z_officinale-γ-Cadinene; pone.0314125.s001.xlsx-Z_officinale-β-Curcumene
Genes (99): PTGS1, CDC25A, PPARD, PTPN1, RORA, PREP, GLI2, CES1, NR1H2, ADORA3, FABP4, CYP19A1, RARG, ADORA1, TERT, PPARA, VDR, ACHE, NR3C1, FABP1, SLC6A4, PGR, CNR2, FABP3, ESR2, RXRG, PPARG, ESR1, HSD17B3, HIF1A, PTPN2, HTR2A, CHRM2, CYP17A1, TNF, SHBG, PTPRF, MGLL, NR3C2, ACP1, AKR1B10, DHCR7, ALOX5, CYP1A2, CDC25B, CXCR3, TOP1, RORC, SIGMAR1, MAPK3, POLB, CYP51A1, CES2, PLA2G1B, PTGES, G6PD, CTSD, CNR1, CD81, RBP4, ADORA2A, NR1I3, HMGCR, NOS2, PTPN6, CYP2C19, HSD11B2, TRPA1, SLC6A3, NPC1L1, PRKCH, SRD5A2, TRPV1, HSD11B1, CCR5, NR1I2, LSS, FABP5, SRD5A1, AR, SLC6A2, BACE1, BCHE, NR1H3, SREBF2, SERPINA6, UGT2B7, RARA, RARB, TOP2A, PTPN11, SQLE, FAAH, PDE4D, GLI1, SCD, RXRA, MAOB, FDFT1

Column: pone.0314125.s001.xlsx-Z_officinale-Verbenone
Genes (99): POLA1, PTPN1, TYMS, HTR7, IL6, TOP1, PLA2G4A, PPARD, SLC5A7, NR1H3, PDE4D, HSD17B3, CTSK, CYP17A1, CES2, CNR1, CDC25A, CDC25B, CA1, BACE1, CNR2, SIGMAR1, NR1I3, SRD5A1, ACP1, HSD17B2, NR3C1, TNF, PREP, GLUL, BCHE, IDO1, NOS2, PTGES, ADH1B, PTPRF, FABP3, CYP51A1, PGR, ADH1A, MAPK3, PTGIR, ESR1, PARP1, CA4, PTPN11, TRPA1, PTGER2, G6PD, CD81, ADAM17, FFAR1, CCR5, ADORA3, FDFT1, PTPN6, AR, PTGER1, PLA2G1B, PPARA, CHRM1, NR3C2, PPARG, NPC1L1, RORA, DRD2, SHBG, CA2, AKR1B10, METAP1, FABP1, FABP4, FABP5, HSD11B2, NR1I2, PTPN2, MPI, ESR2, HMGCR, RORC, TRPV1, CYP19A1, HSD11B1, SLC6A3, PTGS1, POLB, CTSD, SERPINA6, ADH1C, CES1, FAAH, DRD4, ALOX5, SRD5A2, TERT, PRKCH, CHRNA4, SLC6A4, SCD
